Gene lists read by software from the paper's tables and supplementary files (Rummagene). Names were converted to human gene symbols, whatever the organism studied; row order is not kept.

Genes (6): ACSL4, CEPT1, DHODH, GPX4, LPCAT3, SLC7A11
Column: pwae004_suppl_supplementary_figures_s1-s8.pdf-0-Unnamed_1

Genes (12): ACSL4, ALOX12, ALOX15, DHODH, GCH1, GCLC, GCLM, GPX4, GSS, LPCAT3, NCOA4, PEBP1
Column: pwae004_suppl_supplementary_tables_s1.xlsx-14_gene_list_with_all_score-Bait; pwae004_suppl_supplementary_tables_s2.xlsx-14_HCIPs_from_SAINT-Bait

Genes (125): ABCC1, ABHD14B, ACAA2, ACAT1, ACSL4, APRT, ARFGEF2, ARHGAP42, ATL2, ATL3, ATP1A3, ATP2B1, ATP2B4, ATP5MG, ATP5PB, ATP5PD, ATP5PO, BZW1, CEP295, CEPT1, CERS6, CIP2A, COG1, COG3, COG4, COG5, COG7, COG8, CYBC1, DARS1, DCAF10, DCAF11, DENND11, DOP1B, ECPAS, EFR3A, ERGIC3, EXOC7, FBF1, FTH1, FTL, GARRE1, GCLC, GCLM, GK, GLRX3, GOLGA5, GSE1, H2AC18, H2AX, HCK, IARS1, INA, IPO11, ISOC1, KNTC1, LARS1, LARS2, LNPEP, LRRC40, LYPLAL1, MCM3AP, MSTO1, MYH14, MYL12B, MYO18A, MYO6, NEFL, NEFM, NKX2-2, NOMO2, NSF, NUP58, OSGEPL1, PIGO, PITRM1, POTEE, PPP4R3A, PTPN1, RAB1B, RAB39A, RAB39B, RAB3B, RAB6B, RAC3, RAN, RIC8A, RINT1, RRAS, RUSF1, SACM1L, SAMM50, SHLD3, SLC27A1, SLC3A2, SLC7A1, SLC7A11, SLC7A3, SOWAHA, SPTBN2, STK11IP, STRN, TATDN3, THADA, TIMM13, TIMM8B, TM9SF2, TMBIM6, TNPO2, TPM1, TPM3, TPM4, TTC7B, TWF1, UBE2D2, VAC14, WLS, WNK1, XPO4, XPO5, XPO6, XPO7, YIPF3, ZMPSTE24, ZNG1B
Column: pwae004_suppl_supplementary_tables_s2.xlsx-14_HCIPs_from_SAINT-Prey

Paper: PMC11365556
